Paper: PMC7519331
Source: Rummagene, which extracts columns of genes from supplementary tables. Genes are given as human symbols even where the study used another organism, and not in the table's order.

Column: pnas.1921408117.sd12.xlsx-Dataset_S12-Ensembl_Gene; pnas.1921408117.sd21.xlsx-Dataset_S21-Ensembl_Gene
Genes (1088): THEM6 MET SLC8B1 LMBR1 BLTP1 TFRC ATP2A2 LMTK2 IFNAR2 POFUT1 ZNF286A SMIM13 MARCHF6 LRRC8E SLC38A1 ZC3H10 LPAR3 FZD8 SSTR2 DNAJC3 TET1 LYSMD3 IGF1R TMEM63B SLC5A3 SLC8A1 KAT6A KCTD21 SPECC1 VMA21 ELOVL5 NFIA PTPRK CYB561 LRRC3 OSTM1 MGAT4A LGR4 BTBD7 NEO1 ELMOD2 USPL1 SLC66A1 SLC35E1 ZNRF3 XXYLT1 POMT2 FAABTP APLP2 ABCA5 GNS EDEM1 ANKRD33B SLC38A7 ATP6V0A2 EMILIN3 TUG1 DNAJB12 CLCN3 ANKRD26 DNAJC16 SLC35A5 TTC17 SLC12A2 PPT1 CHST11 SLC35B4 EPHB2 FAM8A1 PCNX1 FOXF2 SLC7A1 SCD5 CRIM1 POM121C REST HYOU1 SPAG9 SLC9D1 RNF24 KIAA2013 ABHD2 ITGA5 SLC44A5 PDZD8 QPCTL SPTLC2 LYRM7 ABCC5 PPM1L LRP4 DIAPH2 GPRC5A STIM2 TNFRSF11A BCAP29 ST6GAL1 NCAM1 ARHGAP21 SLC12A7 SLK GLB1L2 C5orf15 EMP2 SERINC5 FAM13B SNX14 FMN2 OSBPL8 ABHD6 ABCC4 SLC39A11 CPT1A KANK1 PPP1R15B C1GALT1 TM9SF1 SLC38A10 GDE1 ZNF436 FAN1 LRIG1 DNAJC10 REEP1 ANKRD42 SLC39A14 GGCX PROS1 ADCY3 SEMA3C CD2AP AKAP12 FUT8 GLCE B3GLCT RBBP6 SMO PRTG FRAS1 SLC9A6 SLC35E2B POGLUT3 NCLN ESYT1 ARHGAP5 B4GALT6 GOLIM4 PRSS23 GPATCH2L TSPAN14 HYCC1 BRCA2 PNPLA6 PKD2 GPR107 ITGAV DSE NBEA KBTBD2 POM121 HEG1 KDELR2 SCAMP1 RETREG3 DSG2 SLC9A7 LMAN1 IPMK CEBPZOS VMP1 SIKE1 TMED7 ICMT TAOK1 TMEM41B ENPP4 MLEC RNF150 ASPH EFNB2 ADAM17 NXPE3 CD59 MDM2 DCBLD1 SLC23A2 PRKAR2A P2RY1 SKIL BPTF ZNF106 TLR3 CDON GCLM CRISPLD1 CCNT2 VEZF1 NCR3LG1 KIRREL1 VPS13C NRIP1 TMEM185B EXTL2 UBE4A VCPIP1 TSPAN9 ASAH2B ARL10 TADA2B CTSB SQLE MBTPS2 TMEM268 IL13RA1 MTF1 FANCM ANKRD11 SLC35F5 IFNAR1 SLC9A8 PRRG4 SAMD8 FZD3 RDH11 TICRR EDIL3 PLXNA2 ZNF263 PANX1 KDM5A OS9 ZSCAN20 EMC1 EPHA7 CDS2 FNDC3B HS6ST2 NIPA1 CACNA1H DGKE MUL1 TMEM184B ENPP1 UST EPHA4 SLC38A2 PGPEP1 MAGT1 MBOAT2 STT3B GALNT13 CHST10 IGSF3 ACVR2B ERO1B TRAM1 NLGN1 DCBLD2 ACACA CMTM6 GPRC5B SYS1 CLDN12 NUS1 NDST1 PIGM SMOC1 ARL6IP1 PLPP3 TSC22D2 SERTAD2 SLC7A5 ITGA1 SGMS1 ZBTB8A SLC39A9 ATF6 SLC30A7 ERFE SLC17A5 TMEM109 SOAT1 ADGRL2 EFNB3 NIN CSF1 CADM4 SRPRB ATP7B ERBIN PEA15 SORL1 LAMC1 LPCAT1 TMTC1 LPAR1 EPB41L5 JMJD1C BCL9 RRBP1 ZDHHC22 NFAT5 ARL5B ST3GAL2 SUSD1 GPR137C SLC27A4 GALNT2 UNC5C SUN1 ADCYAP1R1 PAQR4 DSEL HGSNAT ROCK2 VOPP1 ZKSCAN2 INSR INIP CNTNAP2 PTPRJ GBA1 BRI3BP SOCS7 LARGE1 TMEM168 ELOVL2 LRRC8A PPP1R9A CDK12 CLCC1 ZSCAN29 CSGALNACT2 ITPRIPL1 MEGF8 SEC22C OCLN ZDHHC20 FBXL4 SSR1 LCOR KIT ITGA6 MDFIC DHCR24 AKAP1 ATP11B PXDN ATP6V0A1 SERINC3 MARCHF8 EP300 TMEM201 ARL6IP5 MSRB3 FGFR2 ZDHHC23 MIER1 NIPAL3 PDCD11 ZNF33A FADS2 SCD CEMIP2 YIPF5 B4GALT5 EXD1 OTULINL MPZL1 TMF1 SIRPA ZSCAN12 SEMA3D KBTBD8 PBX1 TMEM167B PLOD2 PHTF1 PTGFRN GANAB IGF2R ZDBF2 BMP8B ANO10 EMB C6orf89 AKAP9 ZCCHC2 CNNM4 TAPT1 FADS1 PDE3B CDC27 SPRY1 CLN8 LRIG2 KICS2 TRIP11 GLG1 MXD1 CTNS TMEM131 MAN2A1 MAN2B2 APC DAGLB SPAST CNTN1 COLGALT2 KIDINS220 PHTF2 MSL2 DSC2 HSPA13 JARID2 FNIP1 TWSG1 DDR1 GPM6B MGAT2 RHBDD1 HOOK1 ZNF638 TCF20 SLC39A6 LEPR TMEM106B BAG4 TMEM184C ADAMTS17 DNAJB4 TOR1AIP2 ITGB1 LRP11 BICD2 CNNM2 ITCH LARP4 KIF14 MYADM SNRK KTN1 CYP2U1 SLC37A3 SUSD5 FLT1 ZFYVE16 CHML SLC22A23 SETD2 RBM27 NTN1 FGFR3 LHFPL2 MYORG PAQR3 POFUT2 TMED2 NFE2L1 WFS1 ZZZ3 TRAK2 BTN2A2 LIPA SUSD6 ERMP1 ADAMTS3 SEMA6A STIM1 VEZT FLRT3 GPR180 UGGT1 POGLUT1 ATP7A SEC62 ADGRA3 EDEM3 TMX3 PRR11 UNC5B AHCYL2 SCRN3 TASOR2 SYNRG ADGRL3 ASPNAT UTRN B3GALT6 KCNJ8 ZNF134 MIGA1 YIPF4 DERL2 AGPAT5 MTX3 AASS QSOX2 ITPRIP RC3H1 PKN2 KCNQ5 GPC1 AMER1 RYBP MAN1A1 MGAT1 ZKSCAN8 CSNK1G1 RIC8B PRR14L DNASE1 PAM AGPAT3 NRCAM EXTL3 CEP162 CNIH1 VANGL1 SAR1B VSTM4 PLEKHA5 ETV3 EOGT TMEM38B ASPM GPR176 BRWD3 MR1 VTN EXT1 LBR PCDH10 ATP6AP2 EYA1 GOLT1B MMS22L CYP51A1 TMED10 TP53I11 TSC1 BMP7 REEP2 ZMPSTE24 TMEM39A SPTY2D1 PODXL CEP170B LIFR TTYH3 RBL1 SLC33A1 HSFX2 PTDSS1 ALMS1 SGMS2 LMAN2L TMEM131L SKA1 RNF128 ZNF800 TGFBR1 ZBTB44 TSNARE1 GXYLT1 SULF1 SLC4A7 MAP7D3 SPPL2A RNF6 PTPRS LPGAT1 LRRC8C SLC44A1 TMT1A GFOD1 EPOP PRRG1 B4GALNT3 ITPRIPL2 CACHD1 LRP6 CLSTN3 BPNT2 FZD6 SEMA4D TMEM87B TNFRSF10B ACVR1 TMEM164 SLC35E3 FAM171A1 MPHOSPH9 GOLGA4 TMEM245 CLCN7 BTBD9 VKORC1L1 ZBTB18 SEL1L NRP1 SECISBP2L ZDHHC6 ZDHHC17 TLCD4 ABCC1 ZDHHC9 LIN7C SPEN KDELR3 RALB OGFOD3 ELOVL6 CHPF2 FEM1B PCNX3 DUSP16 MGA SLC35F1 HOMER1 RELT HOXA6 ATRX SLITRK5 EEA1 DNAJC18 FITM2 KIAA0319L SLC16A1 GSTCD SDC3 CCDC47 SDE2 LNPK SNX19 DCLRE1C ERLIN2 PLD6 DIAPH1 RO60 TMEM192 DPP8 TOR1B VCAN CERS6 ANKLE2 ANO5 CLSTN1 TMEM33 HS6ST1 CDH2 NCEH1 FKBP9 SFT2D2 TMEM115 TXNDC16 TGFBR3 SERINC1 ARSB MEGF9 SLC30A1 TGFBR2 RTN3 GTF2A1 CD109 ADAM23 LAMA4 EXD2 TMEM41A GOLM2 KANK2 EPHA2 FBN2 SEC63 SIM1 FIGN PLBD2 DGCR2 F2R ELF1 RPS6KC1 CHST3 XK DPY19L3 FAM234B ANGEL1 PIGK TMUB2 SLC2A10 TIMP2 STX17 ARL4C APH1B ZDHHC7 POR TACC1 UGT8 PCDH9 UBR1 LNPEP GALNT10 BLTP2 TRIM59 ATP2B4 REEP3 ALG11 NIPAL1 TM9SF3 VANGL2 HACD2 ALCAM ANTXR2 ADAMTS1 LRRC8B F11R B3GALNT2 LDLR NOTCH1 CREB3L2 TAF5L ERI2 FAM20B PCYOX1 ELOVL4 ABCC10 ILDR2 PPP1R3B TMEM97 H6PD NUP50 CD302 PTPRF SLC30A6 IL17RD YEATS2 SNX13 CHD6 DST ZNF260 NSD3 SLC35F2 FAF2 WDR44 TRIM44 KIF16B PSEN1 SEC61A1 FAT1 ALG10B TRAM2 BMPR2 TMEM123 MKI67 KDSR ARB2A ADCY9 GNPNAT1 LMBRD2 ZMYND11 MIA3 IL6ST LAMP2 MMGT1 GM2A ATP10D ASB7 SDC4 PAG1 REV3L NPTX1 NOTCH3 PTPRU ERGIC1 SLC35A3 KCNT2 CPS1 FKBP14 SNRNP48 CEP350 SYDE2 NPY1R SLC39A10 MESD DPY19L4 ADIPOR2 MTDH EDA LCLAT1 GALNS SLC36A1 GPR50 LIMA1 TMEM181 TMTC2 FREM2 FKRP RNF145 GALNT6 PCDH7 RBMS2 PDPN ATRN PTTG1IP SLC46A1 DOLPP1 STK4 KCTD12 CCNT1 LRP5 HACD3 LRFN3 MCFD2 CREG1 ATG9A FZD5 FURIN ACER3 SV2A TMED5 ATP2B1 ENDOD1 ATP13A3 ADAM10 NBAS ABCA3 BMPR1A DBT DNAJB14 FAM171B RETSAT ACSL3 EFNA5 FLVCR1 WDFY3 HOOK3 CD226 SLC7A8 ATL2 RNF103 CDC50A LDLRAD3 FZD1 TEX2 SORT1 ECE1 CHSY1 UGCG ERBB2 CANX ATP2C1 SLC35D1 SLC25A44 CASD1 GOLM1 SLC20A1 ATAD1 TAF3 POFUT4 PPARA FGFRL1 ATP9A PERP CXADR CANT1 FZD4 RNF26 UFL1 SLIT2 CEP97 SLC24A1 POPDC1 CALU PIK3R1 PIK3R4 HMMR STX6 RANBP2 GABRB3 FZD7 UGGT2 YES1 UTP14C DSC3 FOXRED2 ZBTB7A ASPHD2 IL4R TRPM7 NECTIN3 MTMR6 TOR1AIP1 TMX4 MFAP3 ACVR2A ATP11C GPX8 LARS2 ERO1A MLLT3 ZNF217 NECTIN1 SUCO SSR3 CMTM4 MPDU1 YIPF6 NOTCH2 BACE1 PUS7L CBARP MIMS1 STIMATE ZNF654 KIF20B CADM1 MED1 SDK1 PLPP6 XPR1 ATP11A RETREG2 FKTN NRXN3 CD276 NEDD4 KLHL11 SLC26A2 LRFN1 PLXDC2 WBP1L RGMB URB1 ZNF770 PGAP1 ZDHHC21 ZFYVE27 ZNF507 ANLN ATXN1L CELSR1 DAG1 SLF2 SPON1 ROBO1 MACO1 EFNB1 GAN SLC60A2 SLC2A13 SURF4 PCNX4 EVC TM9SF4 B4GALT1 ACVR1B FYCO1 RNF139 TGOLN2 PTPRG PLXNA1 NUCB1 NEMP1 TMEM242 MFSD8 ETNK1 TMTC3 ZNF430 ATXN7L1 VCL DHFR2 JAM3 NEK7 MANEA MAP2K4 SLC2A12 TENM3 IQGAP1 SLC38A12 LMLN COLGALT1 SMCR8 FSTL1 ATP8A1 OBI1 SELENOI GJC1 SYT7 TOMM20 TMEM127 MAP1A TYW1 ARSK ESYT2 STYX SLC16A2 RALGAPA1 CD47 ELOVL7 TMEM63C UBE2W TMBIM4 BICD1 CD164 UBN2 CPD FRS2 ENTPD4 P4HA1 SLC1A3 TXNDC15 STOM SLC35F6 NRP2 NPNT CELSR2 SLC7A6 FBXO46 BCL2L11 PGAP4 SPTLC1 AMIGO1 ZNF518A ATXN3 IL17RA SGCB PVR ARRDC4 RCAN3 PEX11A ORMDL3 SLC45A3 GPAM KIF5B LEPROTL1 RGMA PIGN UXS1 MAN1A2 USP37 HS2ST1 SLC1A4 SLC7A2 KIAA1549 SPCS3 TIMP3 FER TMEM248 MGAT5 ITM2C ERN1 GAS1 DEPDC1 CTIF ANTXR1 CLGN ODR4 CRYBG3 SCAMP4 SLC16A9 TMBIM6 SDC2 LEPROT WNT5A SGPL1 NUFIP2 ADCY1 GOLGB1 B3GNT5 CD99L2 ENTPD7 ZDHHC5 THAP5 ZNF678 KMT2D ADCY6 SCARB2 BTN2A1 CENPE TEX261 PARM1 SLC31A1 TMEM209 HMGCR WIPF2 TMEM43 BBX NIPAL2 DPY19L1

Column: pnas.1921408117.sd11.xlsx-ERM_OMM_DualBiotinylated_APEXSq-Ensembl_Gene; pnas.1921408117.sd18.xlsx-ERM_OMM_DualBiotinylated_APEXSq-Ensembl_Gene
Genes (559): VOPP1 FBN2 ATP6AP2 FZD3 FZD7 PSEN1 TGOLN2 SV2A ABCA3 PTPRS NIPAL3 CREG1 AKAP1 UGGT1 EFNB3 TUG1 RHBDD1 PLPP3 GM2A SELENOI PXDN SEMA6A PTPRJ EPHA4 LMAN2L SLC16A2 ARSK AGPAT3 ADGRL3 GLB1L2 TRAM2 SYS1 POFUT1 ITGA5 LPAR3 PCYOX1 SIRPA TWSG1 GLG1 IL4R GGCX PVR NFE2L1 IGF1R SCD TMEM41A ERO1A RDH11 PLD6 NOTCH3 HEG1 PRR11 TMX4 PCDH7 MBTPS2 NPTX1 MFAP3 ENPP1 SGMS2 CHST10 TACC1 CD109 SERINC1 LIPA DSC3 DAGLB CDH2 ANTXR1 CDON ENDOD1 ITGA6 ELOVL4 ELOVL6 FKRP LRRC8C TMEM131 GPC1 TFRC OGFOD3 ADCY6 DPY19L4 GPAM VMP1 COLGALT1 LAMC1 IGSF3 SLC35E2B FAM20B NEMP1 ERGIC1 RETREG3 CPS1 GALNT6 GAN AASS LMAN1 NUCB1 CSGALNACT2 SLC39A6 SCD5 CHST3 TMEM43 GALNT2 TMEM123 PDPN ITGB1 SLC39A9 CNIH1 LRFN3 TMTC3 MUL1 ANO5 CADM1 FKBP14 TMEM131L CNTN1 VKORC1L1 CRYBG3 GALNS STIM1 FREM2 HGSNAT MYORG CD276 UBE4A GABRB3 SLC9A7 TGFBR3 TMEM168 SUSD1 ATP11B CPT1A TNFRSF11A ZNF638 ST6GAL1 NRIP1 LNPK UNC5C GANAB GXYLT1 FAM234B SLC2A12 FAT1 ENTPD4 NTN1 TMEM209 MEGF9 SLC1A4 ILDR2 TMEM97 PTPRK ATP2B1 SEMA3D LRRC8E TMTC2 SLC39A10 TMX3 NOTCH2 LARP4 SLC35E3 BTN2A1 CACHD1 EDEM3 GLCE ADCY1 ESYT2 ELOVL2 TSPAN9 SLC38A7 CRIM1 GJC1 EXD2 LEPROT FKBP9 TMEM39A CLSTN1 REEP1 MAN1A2 SUN1 SEMA4D UGT8 TSPAN14 ADIPOR2 SLC30A1 CANX SDK1 DSC2 ITGA1 DSG2 TTYH3 BPNT2 MGAT5 ZDHHC5 TNFRSF10B SLC1A3 CLSTN3 ORMDL3 SLC20A1 PLBD2 ALCAM GPR180 DOLPP1 VANGL2 MEGF8 ADCY9 BLTP1 JAM3 PDE3B SLIT2 LRIG1 LRP6 EPHB2 CLN8 ALG10B SLC16A9 NRP1 CD302 CERS6 CNNM4 FSTL1 LRP4 ADAMTS17 SPON1 POFUT2 LMTK2 CD99L2 SSR1 NRP2 ACVR1B MAN2B2 TIMP2 ZDHHC23 TXNDC15 PTDSS1 MIA3 MACO1 ATP11C LPCAT1 RETSAT MESD SGCB SLC23A2 PTGFRN MAN1A1 SLC35E1 IL13RA1 H6PD TMEM245 SPPL2A ERFE SLC17A5 BMP8B ASPH PGAP4 SEC61A1 PARM1 IFNAR1 TTC17 SLC9D1 PPT1 ERBB2 HSPA13 VCL GOLIM4 EDA GPR107 NCAM1 DDR1 GOLM1 PTPRG KIAA0319L PTTG1IP NIPAL1 CEMIP2 TMEM127 TMEM181 CYB561 KIAA1549 SLC24A1 LARS2 LRRC8A PLXNA1 UTP14C SLC8B1 FRAS1 SLC9A8 POGLUT3 ITGAV SORL1 EOGT ATP7A POFUT4 SEC63 ATP2B4 SPTLC2 SLC31A1 ADAM23 NCR3LG1 LPGAT1 F2R ELOVL5 HACD3 MLEC LARGE1 SPCS3 IL17RA CCDC47 SUSD6 SLC7A2 EMP2 IL17RD ENPP4 FLVCR1 ACER3 APH1B SUCO TENM3 FGFR2 LRP11 ELOVL7 MAGT1 BMPR2 ZFYVE27 ITPRIP CDC50A TMEM106B C6orf89 EXTL3 VANGL1 HS6ST2 TMEM248 PRSS23 TMEM63B TMED7 CTNS ATG9A CRISPLD1 ARSB SERINC3 HS6ST1 ERO1B KIT GOLM2 POPDC1 EMC1 SLC30A7 MBOAT2 ABCC10 TIMP3 ZDHHC20 UNC5B SLC35F6 YIPF6 NCEH1 EPHA7 BTN2A2 DHFR2 SLC12A7 LCLAT1 SLC30A6 PAM TMBIM6 PIGK P4HA1 SLC26A2 KIRREL1 SLC9A6 ASPHD2 NRCAM TM9SF1 SLC44A1 SLC38A12 ATRN SULF1 FADS1 TMED5 SLC39A14 BMP7 MCFD2 SDC3 RNF24 CALU FOXRED2 PLOD2 MAN2A1 FAM171A1 TOR1B ATP11A IGF2R GPX8 SLC2A10 ZDHHC9 AMIGO1 CHST11 ABHD2 ANO10 SEL1L LRIG2 HYOU1 INSR CNNM2 ATAD1 LMLN SLC35B4 MR1 PLXNA2 B4GALNT3 BRI3BP LRP5 PHTF2 FADS2 DST LIFR DPY19L1 SCARB2 XPR1 PTPRU NIPA1 SFT2D2 NPNT TM9SF4 ADAM17 NRXN3 POMT2 TLCD4 MGAT1 HS2ST1 PEX11A MPZL1 LNPEP ERMP1 PAG1 ANGEL1 WNT5A TXNDC16 TGFBR2 SLC22A23 NECTIN1 PIGM ATP9A FITM2 SORT1 MIGA1 TMEM192 SLC45A3 RRBP1 OSTM1 GBA1 SOAT1 TEX261 TMEM185B ARL10 EVC ADAM10 IL6ST UXS1 LMBRD2 ICMT PROS1 CXADR TMEM87B ELMOD2 REEP2 DHCR24 DNAJC18 TMEM109 KTN1 TGFBR1 B3GLCT NEO1 OS9 TMEM33 C5orf15 KIDINS220 PCNX1 FURIN FLT1 SLC7A1 HACD2 SLC16A1 CANT1 ZNRF3 SUSD5 SLC39A11 CADM4 FAF2 SSR3 CLCC1 B4GALT5 DCBLD1 ADGRL2 SCAMP4 SLC46A1 EPHA2 KIAA2013 TMEM164 LAMP2 ITM2C CLCN7 SLC36A1 CELSR2 SLC35D1 SGPL1 EMILIN3 RNF150 F11R SMOC1 PKN2 ESYT1 ROBO1 PTPRF DCBLD2 SURF4 CTSB GPRC5B FAM171B RTN3 TRIM44 APLP2 DGCR2 PODXL TMT1A UGCG TEX2 SLC38A10 NCLN CELSR1 SLC5A3 WBP1L VCAN QPCTL LHFPL2 SLC7A8 ERLIN2 CPD ATP2A2 LAMA4 DAG1 CLCN3 QSOX2 NLGN1 DPY19L3 GPM6B GALNT10 B4GALT1 ACACA DNAJC3 THEM6 SERINC5 TMEM201 ERN1 GPRC5A CHPF2 PKD2 ECE1 GNS PPM1L LDLRAD3 EFNB2

Column: pnas.1921408117.sd22.xlsx-Dataset_S22-Ensembl_Gene; pnas.1921408117.sd13.xlsx-Dataset_S13-Ensembl_Gene
Genes (830): LRP11 TMEM33 KIAA1191 ATP9A CCPG1 LAMC1 MCFD2 SLC9A6 MCCC1 IFNAR1 CLCN5 ELOVL2 EPHA7 CPS1 TSPAN14 ERFE SLC47A1 DPY19L3 ABCB8 ATG9A SCAMP4 TLCD4 MAN1A2 GFM1 SULF2 SYPL2 IL13RA1 AGPAT3 SERINC1 TTLL4 UTP14C SPARC PPM1L LRRC8A RETSAT RNF24 TENM3 CHST3 SLC38A7 ATP6AP2 SLC22A23 SLC43A2 CSPG5 APLP2 COLGALT1 ASPHD2 ALDH5A1 MPZL1 SLC39A1 DST ANGEL1 CPD CNNM3 TMEM87B GPRC5B ATP11B LAMP1 SRPRA SGSH SLC46A1 DNASE2 CHST12 ELOVL7 SCAP PLBD2 C6orf89 SEMA4D CSGALNACT2 KIF5C SEMA6A PMPCA TMT1A FZD7 GPR180 P4HA1 DOLPP1 CNTN1 CLPB SLC16A1 CELSR3 FBN1 IL4R FOXI3 FAF2 PTPRU TSPAN9 CSPG4 NOTCH3 CLN8 PLOD3 PSEN1 EXT2 NRM EPHB4 CRELD1 SLC9A8 SCD5 BTN3A2 SCARB2 PNPT1 SV2A TMEM245 LRRC8E LARS2 HSPA13 ATAD1 LRP10 LHFPL2 SEMA3F AASS HSPG2 TMEM63B SFT2D2 SLC35B4 SLC30A7 ACACA CPT1A GOLM1 SVIL LTBP1 SOAT1 CLSTN1 LAMB1 SUSD1 ITGB1 NCR3LG1 TMX3 MARS2 SLC39A14 ETFDH TARS2 PRXL2A ARSK EPHB2 TMEM87A DPY19L4 UBAC2 FKBP10 NECTIN1 GPAM CYB561 SLC35D1 GXYLT1 ENPP4 SLC9A7 KIAA1549 ACAD10 FAT1 ADGRL3 ERLIN2 IGSF3 TNFRSF11A MBOAT2 CLN5 NRP2 B4GALT1 DHRS13 MFAP3 SCD ICMT CRISPLD1 UGT8 COL14A1 ALCAM NPTX1 SLC39A10 VMP1 INSR NLGN1 BMPR2 SLC1A3 PCYOX1 MEGF8 FREM2 DGLUCY ERO1B ARL10 MBTPS2 B4GALNT3 BRIP1 LEMD2 ATP2B1 PAQR8 LTBP3 TMEM222 ANKRD18A MXRA7 ALDH18A1 MGAT1 LRRC20 CTSB TMEM43 DSC3 NID2 CKAP4 TSPAN5 HS6ST1 BACE2 SLC2A12 B4GALT5 PLXNA2 ATP6AP1 YIPF6 HACD3 DCBLD2 ADCY9 CNPY3 ST3GAL4 HYOU1 APH1B CNIH1 PTK7 SLC7A1 ALDH1B1 ELOVL4 SLC35E3 ILDR2 FADS2 IGF2R CADM1 JAM3 CHST14 ADAMTS17 LMTK2 DDR1 EOGT CDC50A GPM6A SELENOI PCSK7 ADAM19 POFUT4 GUF1 COL4A2 SLC2A10 PAG1 SPCS3 NLRX1 CLCN3 TIMP3 PTTG1IP DCBLD1 SEMA4F TRAM2 EDA AMFR PDPN VANGL2 KDELR1 TLCD3A SLC38A12 ITGA5 KIT REEP2 GALNT7 RHBDD1 GPD2 TEX261 PPT1 ARHGEF4 QPCTL CRYBG3 ITPRIP CES2 ANO6 VARS2 ITM2C GOLM2 LNPK ELOVL5 BCOR CANT1 SELENON HS6ST2 TACC1 BAHCC1 CLCN7 AARS2 SORT1 TEX2 GPC6 GJC1 NPTXR LARGE1 TOP3A LPCAT1 CELSR2 TMTC2 FLVCR1 STEAP3 CEMIP2 EEF2K REEP1 PLAT UGGT1 PRKCSH ERLIN1 SUMF2 ESYT2 F11R SDC1 ZNRF3 PLXNA1 HGSNAT NNT PHTF2 PTGFRN TMEM185B SLC12A7 KIDINS220 NPNT DHCR24 LPAR3 CACNA2D1 SSR1 LRP5 LRRC8C NCAM1 SUN2 RDH11 MYORG PRR11 SPTLC2 TMEM39A IL17RD PCYOX1L SDHA GBA1 MRAS GLDC CELSR1 STIM1 CD276 FKBP9 COQ8B FAM171A1 HLA-E TGFBR1 CERS6 LIFR MMUT PIGT GFM2 DPY19L1 PARM1 HACD2 COL2A1 BSG M6PR TGOLN2 PAM TMEM168 SLC29A4 GNS ADCK2 AMIGO1 PCNX1 FRAS1 TMEM192 RNF150 CD99L2 ATRN PITRM1 TAP1 CTSD LIPA SYP PSAP LOXL2 TMEM132A LRP1 TGFBR3 TMEM131 CDH2 BLTP1 GALNT16 CHID1 NRP1 SPON1 FAM20B PLXNB2 NUP210 ATP7A SERPINH1 TMEM97 ROBO2 ELAC2 TMEM106B ADGRL2 TMEM9 PPP1R15A AKAP1 FCGRT CHPF2 PTPRG FZD3 SIDT2 MAN2A1 NLN POFUT1 GPM6B CHST11 UNC5C PABPC3 SUSD6 LAMA3 DHTKD1 CD302 MIGA1 SGPL1 COL4A6 ABCA3 FAM168A VANGL1 ZFYVE27 ABCB7 TMEM209 LDLRAD3 COL18A1 CCDC127 MFSD11 QSOX2 NIPAL1 GAA EXD2 TMEM109 SUSD5 FAM234A POLRMT EXTL3 COL5A1 TM7SF3 SSR3 DNAJC3 FGFR2 CTNS SLC35E2B SLC39A6 MESD LEPROT ATP11A LOX GPR107 CNNM4 SND1 ERMP1 KIAA2013 HHAT SLC16A9 BTN2A1 SEL1L TXNDC16 IL6ST FURIN DSC2 SLC17A5 SEC61A1 ATP2B4 ORMDL3 THEM6 DAG1 FSTL1 SGCB NYNRIN NIPAL3 MFGE8 TMTC3 TRIM44 VWA8 SGMS2 ELOVL6 PTPRF FAM234B NECTIN2 PDE3B TNFRSF10D TMBIM6 TIAM2 LAYN LPGAT1 TUG1 ANO5 PXDN MCAM EVC MGAT5 ALDH4A1 PODXL TMEM248 SORL1 ITGAV NEU1 TMEM201 ABCC10 ADAM17 MEGF9 EPHA4 NRXN3 CALU CALR ERBB2 TPP1 TXNDC15 PAIP2B P3H4 NEMP1 ENTPD5 SLC30A1 SDF4 SLIT2 NUCB1 PKD2 LMAN1 SUN1 MOXD1 POLG SLC12A4 PTPRJ OMA1 SLC35B2 H6PD ADAM22 SLC20A1 SUCO MAN2B1 OS9 PLOD2 IL17RA PLPP3 ERO1A GALNT11 IGF1R GLG1 CHST10 NFE2L1 SLC24A1 PIGK EDEM3 PBXIP1 COL6A1 RRBP1 SERINC5 TMX4 LMAN2L NEO1 HEG1 NOTCH2 KIRREL1 ST6GAL1 CRTAP FBLN1 PIKFYVE GAN NOMO1 TYRO3 IARS2 MBTPS1 PIGS ANO10 GLB1L2 ALG10B SLC45A3 LRFN3 EFNB3 LRIG2 CD46 SLC7A2 TMED4 ARPIN LAMP2 KTN1 SLC9D1 PTPRK MR1 ERGIC1 TTC17 DAGLB SLC44A2 TGFBR2 NCLN SLC31A1 MIMS2 LAMA1 YIPF2 SREBF2 POMT2 TMEM123 PDIA3 MUL1 ZDHHC9 SLC38A10 TMEM41A TSPAN18 WBP1L TSPAN31 UXS1 UGCG TM9SF4 FAM171B B4GAT1 ACSS1 S1PR3 ADAM15 LRIG1 DHFR DCHS1 LNPEP SLC35E1 KIAA0319L FZD2 NAGA ITGA8 NID1 PPT2 PDE12 PGAP4 PRSS23 ABHD2 P4HB ELK3 POFUT2 TPST1 POGLUT3 PCDH7 LMBRD2 CREG1 PROS1 SLC26A2 ITGB5 SEC63 ACER3 FADS1 TWSG1 GM2A NRIP1 ACO2 COL4A1 VOPP1 C5orf15 CXADR TMEM164 GPX8 ASIC1 CNNM2 ENTPD4 NCSTN TMEM127 MLEC GABRB3 TMEM260 GALNS KIF1A MANBA SLC7A8 F2R CADM4 R3HDM4 TMEM94 GALNT2 GOLIM4 ENDOD1 PCK2 SLC39A11 ITGA6 SLC16A2 SDC3 SLC8B1 TNFRSF10B PEX11A NIPA1 ENPP1 ASPH MAN1A1 LCLAT1 ROBO1 MIA3 XPR1 OSTM1 RAB15 FKRP TMEM181 NCEH1 OGFOD3 POPDC1 VCAN HS2ST1 ELMOD2 MIPEP VWA1 EMC10 CRIM1 SLC44A1 SIAE TMEM101 LARP4 SLC39A9 GLCE TTYH3 SIGMAR1 GPRC5A SLC1A4 GPC1 SLC5A3 CACHD1 MRC2 ATP11C SPPL2A P4HA2 EMP2 EMILIN3 GALNT10 UBE4A BMP8B PCSK6 PC DSG2 ACVR1B LMLN SLC36A1 ERN1 CD109 PIGO BRI3BP TOR1B QSOX1 PLD6 ITGA1 TMED5 DHFR2 ZDHHC23 IGFBP5 LRP6 COLEC12 SURF4 CLCC1 ESYT1 LRP4 OAF SMOC1 ABCB10 ZDHHC5 WNT5A APP ATP2A2 TFRC GPC4 FN1 ARSB GGCX BPNT2 PTDSS1 FBN2 TM9SF1 FLT1 VKORC1L1 LAMA5 NRCAM TMED7 SIRPA COL6A2 HTRA1 CCDC47 FOXRED2 CANX XYLT2 B3GLCT ACSF2 SHISA5 EPHA2 PCCA LAMA4 SLC23A2 ADPGK APH1A SLC30A6 ZDHHC20 SEMA3D PKN2 ALDH1L2 TTYH2 SULF1 VCL PVR ADAM10 CLSTN3 ZDHHC24 GANAB NTN1 SDK1 TCTN2 ADCY1 ZNF638 RTN3 MAN2B2 APLP1 BMP7 FKBP14 TIMP2 COL4A5 BTN2A2 RMDN3 EFNB2 FITM2 ADAM23 ANTXR1 OXCT1 UNC5B ECE1 RETREG3 SLC35F6 MAGT1 IL27RA SYS1 PLOD1 OGDH MACO1 PIGM DNAJC18 TMEM131L PTPRS SERINC3 ADCY6 SLC9A1 ADIPOR2 EMC1 APMAP CDON DGCR2 PDPR GALNT6

Column: pnas.1921408117.sd23.xlsx-RNAs-HEK293T_Cells_from_ref_7
Genes (42): DOLPP1 SLC31A1 TRAM2 LARS2 TM9SF4 ATP7A IGF2R GANAB SLC9A7 TMX3 ENPP4 TM9SF1 SUN1 CNIH1 ESYT1 ANO5 SEL1L SLC9A8 SLC20A1 LMAN2L TFRC SUCO ENPP1 FAF2 MBOAT2 SLC39A10 LIPA MAGT1 SLC9A6 SLC39A6 ERN1 CERS6 SLC39A14 ZDHHC20 SLC30A1 ESYT2 FITM2 SLC7A8 SLC7A1 CLN8 TLCD4 TMX4
